Source: Rummagene, which extracts columns of genes from supplementary tables. Genes are given as human symbols even where the study used another organism, and not in the table's order.

Genes (9): FMR1, NLGN4Y, SHANK2, BCL11A, SHANK3, UBE3A, NLGN4X, NLGN3, MECP2
Column: pharmaceuticals-17-00763.nxml-Table_1-Gene

Paper: PMC11206523
